Paper: PMC6917751
Source: Rummagene, which extracts columns of genes from supplementary tables. Genes are given as human symbols even where the study used another organism, and not in the table's order.

Column: 41598_2019_55595_MOESM1_ESM.docx-2-Human_genes
Caption: clinical characteristics of 20 periodontitis and 16 healthy controls are summarized in Supplementary Table **S1**  Supplementary informations
Genes (13): KRT14 TLR2 SDHA TNFSF11 IL36R TNFRSF11B IL36RN THY1 B2M IL17A IL6 TLR4 IL38
